Paper: PMC5899400
Gene lists read by software from the paper's tables and supplementary files (Rummagene). Names were converted to human gene symbols, whatever the organism studied; row order is not kept.

Column: 12885_2018_4258_MOESM4_ESM.docx-0-Gene_PC-3
Caption: criteria [±1.2 fold change, false discovery rate (FDR) p ≤ 0.05], microarray analysis identified 10**4**  Table S3. Aberrant gene expression in miR-186-5p inhibited PC-3 and miR-186-5p overexpressing RWPE1 cells. Microarray gene list was restricted to genes down-regulated in RWPE1 (fold change ≤ − 1.2) and up-regulated in PC-3 cells (fold change ≥1.2). Analysis revealed a down-regulation of 493 transcripts in RWPE1 cells and up-regulation of 547 transcripts in PC-3 cells. Genes in bold represent previously validated miR-186-5p targets. Moreover, genes were highlighted gray if modified in both RWPE1 with ectopic expression of miR-186-5p and miR-186-5p inhibited PC-3 cells. (DOCX 81 kb)
Genes (544): ABCA1, ABCA5, ACOT1, ACOT2, ACTR10, ACVR1, ACVR2A, ADNP, AFTPH, AGFG1, AJUBA, ALCAM, ALDH1L2, AMMECR1L, ANAPC16, ANK2, ANKIB1, ANKRD29, ANO6, APOBEC3F, APOBEC3G, APPL2, APTX, ARFGAP2, ARHGAP42, ARHGEF3, ARL13B, ARL4C, ARL8B, ARMCX5, ASF1A, ASPH, ATG12, ATP11B, ATP8A1, ATXN7, AZIN1, BACH1, BASP1, BAZ2B, BCAT1, BCL6, BCLAF3, BET1, BHLHE40, BLTP1, BRD10, BRD4, C1QTNF3, C1orf52, C2orf15, C2orf68, C5, C9orf72, CALB1, CASK, CBLL1, CCDC112, CCDC144A, CCDC82, CCDC91, CD109, CD2BP2, CD55, CDC42BPA, CDCA4, CDH13, CDK14, CDK19, CDYL, CEBPG, CEP57, CGGBP1, CHD9, CHMP4C, CHST10, CLK4, CNOT4, CNTNAP3, COL4A1, COL4A2, COPG2, CREB3L4, CREBBP, CRY1, CSGALNACT1, CSNK1A1, CSNK1E, CSNK1G3, CSNK2A1, CSTA, CTBS, CTH, CYTL1, DCAF17, DCTN4, DDX42, DHFR2, DLC1, DNAL4, DND1, DNER, DORIP1, DPY19L3, DSP, DUSP11, DYNC2LI1, EBAG9, EFEMP1, EFNA1, EGR1, EHBP1, EIF2S2, ELAPOR2, ELP3, EML2, EP300, EPC2, ERP29, ERRFI1, ESCO1, ESYT2, ETV5, EXT1, EYA2, FAM107B, FAM120C, FAM13B, FAM161A, FAM241A, FAM76B, FBLIM1, FBXO11, FBXO22, FBXO30, FEZ2, FGF13, FKTN, FLI1, FN1, FNIP1, FOXD1, FOXL1, FOXN2, FOXO3, FOXP1, FYCO1, GABPA, GARRE1, GGNBP2, GLDN, GLI4, GLRA2, GLS, GOLT1B, GORAB, GPR37, GRPEL2, GTF2H3, HDX, HERPUD2, HES1, HNRNPA0, HNRNPA2B1, HNRNPU, HOMER1, HOXB2, HPS5, HSPA13, IBTK, ID4, IFT38, IFT81, IGF2BP2, IGFBP3, IL18R1, ING3, INHBE, INTU, IRF2BP2, IRX2, ITCH, ITPRID2, JAG1, JUN, KCNT2, KCTD15, KDM4C, KDM7A, KHDRBS3, KIF18A, KIF27, KLF4, KLF6, KLF7, KLF8, KLF9, KLHDC1, KLHDC10, KLHL12, KLHL24, KLHL4, KMT2E, KMT5B, L3MBTL4, LAMC1, LAMC2, LARP1B, LATS2, LGALS8, LIMS1, LMBR1, LMO4, LONRF1, LPGAT1, LSM14A, LZTFL1, MAFF, MAML3, MAN2A1, MAPK1IP1L, MARF1, MCL1, MCTP1, MDK, MED13L, MED19, MED23, MEF2A, MERTK, METTL6, MFSD6, MICAL2, MIDN, MISO1, MITF, MLF1, MME, MOSPD1, MOSPD2, MRPS10, MSL2, MSR1, MTHFD2, MTX3, MXI1, MYC, N4BP2L1, N4BP2L2, NAA25, NAB2, NARS1, NAXD, NCK1, NEDD4L, NFKBIZ, NINL, NIPSNAP3B, NKAP, NPC1, NPHP3, NR1D2, NR2C1, NR5A2, NRP1, NSUN4, NUDT3, OGA, OGFRL1, ORC5, OXNAD1, OXR1, PACRGL, PAN2, PARP11, PAWR, PAX6, PBLD, PBX1, PCDH7, PCDHA1, PCDHA10, PCDHA11, PCDHA12, PCDHA13, PCDHA2, PCDHA3, PCDHA4, PCDHA5, PCDHA6, PCDHA7, PCDHA8, PCDHAC1, PCDHAC2, PCDHB13, PCMTD2, PDCD4, PDCD6IP, PDE8A, PDLIM5, PHC1, PHF21A, PHF3, PHKA1, PHLDB2, PID1, PIGV, PJA1, PJA2, PLAC8, PLEKHA5, PLEKHF2, PLEKHG1, PLOD2, PLPP6, PMAIP1, PMEPA1, PMS2, POLI, POPDC3, PPFIBP1, PPIL3, PPIL4, PPM1B, PPP4R4, PRDM1, PRKAB2, PRKCE, PSAT1, PSEN1, PSME4, PSPH, PTK2B, PTPN12, PTPN2, PTPN21, PTPRE, PTPRJ, PUS10, PXDN, PYROXD1, QTMAN, R3HDM2, RAB5A, RABGEF1, RABIF, RAD50, RAP2B, RASA1, RB1CC1, RBKS, RBL2, RBM18, RBM28, RBM39, RCHY1, RCN1, RCOR1, RCOR3, RETREG1, RETREG2, RHOB, RHOQ, RIOK3, RND3, RNF125, RNF139, RNF141, RNF146, RNF170, RNF182, RNF19A, RNMT, ROCK1, RPGR, RPRD2, RSL24D1, RSRC2, RYBP, SAT1, SBF2, SCAF8, SCAMP1, SCYL3, SEC63, SEL1L, SENP7, SEPSECS, SERPINE2, SETDB2, SGK1, SGTB, SH3GL3, SH3RF1, SHISA2, SIAH2, SKIL, SLC11A2, SLC22A15, SLC24A1, SLC39A14, SLC7A8, SLC8A1, SLITRK6, SLTM, SMG1, SNAI2, SNUPN, SOS1, SOX4, SP3, SPIN1, SPIN3, SPRED2, SRGAP2, ST7, STK10, SUMF2, SUPT3H, SUPT7L, SYNCRIP, SYS1, TACSTD2, TADA3, TAF1B, TAOK3, TAPT1, TAS2R20, TBC1D15, TCP11L1, TERF1, TFAP2A, TGDS, TGIF1, THBS1, TIA1, TLE1, TM9SF1, TMEM167B, TMEM168, TMEM267, TMEM43, TMEM53, TMOD1, TNFRSF10B, TNPO1, TP53, TRA2A, TRAPPC6B, TRIB2, TRIM13, TRIM35, TRIM36, TRIM4, TRIM66, TRIM9, TRMT5, TRPC1, TSC22D3, TSEN15, TSG101, TSPAN31, TTBK2, TTPAL, TUBE1, TUFT1, TYW1B, UACA, UBA5, UBE3B, UBXN2B, UFM1, UGGT2, USF3, USP25, USP3, USP32, USP47, USP53, VCPIP1, VEGFA, VEZT, WAC, WDFY3, WDR5B, WNT5A, WTAP, XIAP, XPOT, XPR1, XRN1, YEATS4, YPEL2, YPEL5, YTHDC1, ZBED11, ZBTB21, ZC3H15, ZC3H7A, ZDBF2, ZDHHC17, ZFAND3, ZFHX4, ZFP36L1, ZFP90, ZNF181, ZNF20, ZNF214, ZNF215, ZNF226, ZNF227, ZNF236, ZNF28, ZNF302, ZNF319, ZNF333, ZNF419, ZNF441, ZNF449, ZNF451, ZNF460, ZNF468, ZNF493, ZNF528, ZNF532, ZNF554, ZNF558, ZNF561, ZNF567, ZNF592, ZNF655, ZNF674, ZNF680, ZNF706, ZNF740, ZNF747, ZNF770, ZNF786, ZNF790, ZNF875, ZNF90, ZNG1E, ZSCAN2, ZSWIM7

Column: 12885_2018_4258_MOESM4_ESM.docx-0-Gene_RWPE1
Genes (487): ABRAXAS1, ABRAXAS2, ACAP2, ACBD3, ADD2, ADIPOR2, ADORA1, AFTPH, AGFG1, AGL, AHR, AKAP12, AKR7A3, ALDH1A2, ALDH5A1, ANK3, ANKRD12, ANXA7, APIP, APOLD1, ARAP2, ARHGAP12, ARHGEF3, ARMC8, AS3MT, ASCC1, ASPH, ATAD1, ATAD2, ATF2, ATF7IP2, ATG10, ATG4C, ATP11B, ATP2B1, AURKA, AUTS2, BACH2, BAZ2A, BAZ2B, BCAT1, BCL11A, BCL11B, BCL2L11, BCL6, BDH2, BHLHE40, BTF3, BTNL9, BTRC, BUB3, C11orf58, CA1, CAB39, CAMK2D, CAMTA1, CASK, CCDC112, CCDC91, CCL20, CD24, CD302, CD55, CDC25C, CDC50B, CDCA3, CDK1, CEP350, CEP57, CEP68, CERS6, CILK1, CLCA2, CLEC2B, CMTM4, CNOT6, COG3, COG6, COPS7A, COQ10B, CPAMD8, CPD, CPE, CPEB3, CPEB4, CREBL2, CSNK1G3, CSTA, CTBS, CTH, CWF19L2, CYYR1, DARS1, DCTN4, DDX21, DENND10, DEPDC1, DEPDC1B, DERA, DIAPH2, DNAJB14, DNAJB9, DSC3, DSCC1, DYNC2LI1, EDEM3, EGR1, EHF, EIF2AK3, EIF3A, EIF4A2, ELOVL7, EPHX2, ERRFI1, ETFRF1, FAM117B, FAM133A, FAM171B, FAM234B, FBN2, FBXO11, FBXO36, FBXO8, FBXW11, FGD4, FGF1, FGF2, FGF23, FLRT3, FNDC3A, FOXG1, FOXJ2, FOXJ3, FOXL2, FOXN2, FOXO3, FTH1, FYCO1, G2E3, GALNT1, GALNT3, GCC2, GEMIN2, GIMAP2, GJA3, GLRX, GLUL, GM2A, GNA13, GNAI1, GNB4, GOLT1B, GPBP1L1, GPC6, GPR19, GRIA3, GRM5, GSDMA, GSTM3, HECTD2, HELZ, HERPUD2, HES1, HHEX, HIVEP2, HMGN5, HNRNPH3, HOMER2, HSPA13, IBTK, IFFO1, IFT81, IGSF3, IL15, IL17RD, IL1RAP, IPO7, IQCB1, IRAK2, IRF2BP2, ISCA1, ITCH, ITPR2, JARID2, KBTBD3, KCNG3, KCNMB4, KIF14, KIF1B, KIF21A, KLF5, KLF9, KLHL12, KLHL15, KLHL24, KLHL28, KLHL31, KLHL7, KMT2E, KRABD5, KRT222, LAMA2, LBR, LDAF1, LHFPL2, LIN9, LMAN1, LPAR3, LRRC37B, LRRC8B, LSM14A, M6PR, MACC1, MANSC1, MAP4K4, MAP7, MARF1, MARVELD3, MAT2B, MATCAP2, MATR3, MCC, MCF2L, MCTP1, ME1, MED13L, MED21, MELK, MIB1, MIER1, MIER3, MLF1, MOSPD2, MPZL3, MSL1, MTSS1, MXI1, MYC, NAA15, NAMPT, NAP1L1, NCAPH, NCKAP1, NCOA3, NDEL1, NDRG3, NDUFS1, NECAP1, NEK2, NEK7, NFKBIZ, NIPA1, NIPAL4, NIPSNAP2, NIT2, NLN, NOTCH2, NPHP3, NR1D2, NR2C1, NR3C2, NRAS, NRIP1, NRIP3, NUCKS1, OGA, OLR1, OTUD1, OXR1, PABPC4L, PACRGL, PAFAH1B2, PARG, PBX1, PCDH7, PCDHA1, PCDHA10, PCDHA11, PCDHA12, PCDHA13, PCDHA2, PCDHA3, PCDHA4, PCDHA5, PCDHA6, PCDHA7, PCDHA8, PCDHAC1, PCDHAC2, PCGF5, PCMTD1, PDCD4, PDE3B, PDE4A, PDE4DIP, PDLIM3, PDS5A, PDS5B, PEG10, PEX2, PEX5, PGM2L1, PGM3, PHC1, PHF21A, PHLDB2, PHTF2, PIGV, PIK3AP1, PJA2, PKP4, PLCG2, PLEKHA1, PLEKHA5, PMAIP1, PNN, PPFIBP1, PPIC, PPP1R15B, PPP2R2C, PRCP, PRDX3, PRKAA2, PRKCH, PRKCI, PTBP3, PTEN, PTER, PTK2, PTPN2, PTPN6, PTTG1, PUM2, PURB, PXMP4, R3HDM2, RAD51AP1, RBBP5, RBM15, RBM27, RBM47, RCOR1, RERE, RGPD1, RGPD2, RGPD5, RGPD6, RNF125, RNF138, RNF141, RPL31, RPRD1A, RPRD2, RSBN1L, RSF1, RUMY1, RUMY2, SANBR, SASS6, SAT1, SATB1, SBF2, SCAMP1, SCD5, SEC24A, SEC24B, SEC24D, SEC61A2, SETDB2, SGMS1, SHOC2, SLC23A2, SLC39A6, SLC41A1, SLC47A1, SLC6A15, SLC7A2, SLFN11, SMAD4, SMARCA5, SMC3, SNX16, SNX18, SNX4, SP3, SPAG9, SPCS3, SPX, SRPK2, SRRM1, SSH2, STAG2, STAT4, STK17B, STK3, STXBP3, STYK1, STYX, SUPT3H, SYCP2, SYNCRIP, SYS1, TAB2, TACSTD2, TAF4, TAOK3, TARBP1, TBC1D12, TBL1XR1, TC2N, TDG, TFAP2A, TGDS, TGIF1, THAP2, THBS4, TIAL1, TICAM2, TLR2, TMEM107, TMEM161B, TMEM183A, TMEM38B, TMEM65, TMEM71, TMEM87B, TMTC2, TNFAIP3, TNFSF15, TNKS2, TNPO1, TOM1L1, TOP1, TP63, TPD52, TPRG1, TRAF3, TRAPPC6B, TRERF1, TRIM13, TRIQK, TRPS1, TSG101, TSPAN31, TXNDC16, TYW3, UBE2D1, UBE2K, UBR5, ULBP2, USP13, USP30, USP32, USP47, USP53, USP54, VAMP4, VASH2, VEGFA, VEZT, VPS26A, WAC, WASF2, WASL, WDR27, WEE1, WIPF1, XIAP, XPO4, XRCC4, YAF2, YY1, ZBTB10, ZBTB41, ZCCHC14, ZFAND3, ZFP42, ZIC5, ZMYM2, ZNF174, ZNF382, ZNF451, ZNF711, ZNG1E, ZRANB1, ZSWIM6, ZYG11B

Column: 12885_2018_Article_4258.nxml--Cell_line
Caption: To identify potential miR-**1**  Identification of potential miR-186 targets in prostate cancer8.50219E-12ZNF711GPC6FOXG1CPECLCA2CCL20SPXZFP42AKAP12ALDH1A2HECTD2MCTP1APOLD1HMGN5TPRG1GPR19BCL11AGJA3BCL2L11
Genes (28): APOBEC3F, BCL6, CD55, CEBPG, CSGALNACT1, EFEMP1, EGR1, ERRFI1, FN1, JAG1, KCNT2, KDM7A, KLF9, MAML3, MTHFD2, PLEKHG1, PSAT1, RHOB, SAT1, SLC22A15, SLITRK6, TRIM36, TSC22D3, TUBE1, VEGFA, WNT5A, ZNF558, ZNF674

Column: 12885_2018_Article_4258.nxml--FDR
Genes (18): ALDH1A2, APOLD1, BCL11A, BCL2L11, CCL20, CLCA2, CPE, FOXG1, GJA3, GPC6, GPR19, HECTD2, HMGN5, MCTP1, SPX, TPRG1, ZFP42, ZNF711
